Paper: PMC13769552
Gene lists read by software from the paper's tables and supplementary files (Rummagene). Names were converted to human gene symbols, whatever the organism studied; row order is not kept.

Column: v1.xml-Table_1-Name
Genes (8): WT1, SIX2, ACTA2, FOXD1, SYNPO, GAPDH, NPHS1, PDGFRB
